Source: Rummagene, which extracts columns of genes from supplementary tables. Genes are given as human symbols even where the study used another organism, and not in the table's order.

Genes (2474): AAMP, ABCA5, ABCB7, ABCC10, ABCC3, ABCD3, ABCE1, ABCG1, ABHD3, ABHD8, ABI1, ABITRAM, ABRACL, ACADM, ACAP3, ACAT2, ACBD3, ACER1, ACER3, ACO1, ACOT11, ACP1, ACP4, ACRV1, ACSL1, ACSL4, ACSM1, ACTG1, ACTL7A, ACTN1, ACTN3, ACTR2, ACTR6, ACVR1, ACVR2B, ADAM11, ADAM12, ADAM15, ADAM28, ADARB2, ADAT1, ADCY1, ADCY7, ADGRE1, ADGRE2, ADGRG2, ADIPOR2, ADK, ADNP2, ADO, ADPRM, ADRA2C, ADTRP, AFDN, AFP, AFTPH, AGAP4, AGO1, AGPS, AGR2, AGTRAP, AHCYL1, AHSG, AIG1, AK3, AK4, AKR1A1, AKR1C3, AKR1C4, AKT2, ALAD, ALDH1A2, ALDH2, ALDH3A1, ALDH3A2, ALDH9A1, ALDOA, ALG6, ALG8, ALKBH3, ALKBH4, ALKBH8, ALOX15B, ALOX5, ALOX5AP, ALPK1, ALPK3, ALS2CL, AMBP, AMD1, AMER2, AMIGO3, AMOTL1, AMPD3, AMY1C, AMY2A, ANAPC1, ANAPC4, ANGPT4, ANGPTL7, ANK1, ANKMY2, ANKRD10, ANKRD23, ANKRD24, ANKRD27, ANKRD37, ANKRD49, ANKZF1, ANO6, ANP32E, AOC2, AP1G1, AP3B1, AP3M1, AP4B1, AP5M1, APH1A, API5, APOB, APOC1, APOLD1, APP, AQP3, ARB2A, AREL1, ARF1, ARFGEF1, ARFGEF2, ARFRP1, ARHGAP11A, ARHGAP21, ARHGAP23, ARHGEF1, ARHGEF10, ARHGEF19, ARHGEF3, ARHGEF39, ARHGEF7, ARID1B, ARID3A, ARID3C, ARID4A, ARL4C, ARL5A, ARL6IP4, ARL8B, ARMCX5, ARPC1A, ARPC2, ARPC3, ARPC4, ARPC5, ARRDC3, ARSA, ARV1, ASAP1, ASB14, ASB3, ASB8, ASGR2, ASH2L, ASNS, ASNSD1, ASPNAT, ASRGL1, ASTE1, ASZ1, ATF2, ATF7, ATF7IP2, ATG2B, ATG3, ATG5, ATOSA, ATOSB, ATP10A, ATP11B, ATP13A3, ATP1A1, ATP1A2, ATP23, ATP2A2, ATP2A3, ATP2B2, ATP5F1A, ATP5F1C, ATP5IF1, ATP5MF, ATP5MK, ATP5PB, ATP5PO, ATP6V0E1, ATP6V1A, ATP6V1C1, ATP6V1C2, ATP6V1E1, ATP8B2, ATR, ATRX, AUH, AURKA, AZIN1, B3GNT4, B4GALT5, BAALC, BABAM2, BACH2, BAG5, BAK1, BASP1, BAX, BAZ2B, BCAP29, BCAR1, BCAS2, BCAS3, BCAT2, BCCIP, BCL11A, BCL2L12, BCL6, BCL7C, BCLAF1, BEST1, BEX3, BHLHE40, BHLHE41, BICD2, BIN3, BIRC2, BLTP2, BLTP3A, BLZF1, BMPR2, BNIP2, BNIP3, BOLA3, BPI, BPIFB6, BPNT1, BPY2C, BRD4, BRK1, BRPF3, BRSK2, BRWD1, BSN, BTAF1, BTBD1, BTBD7, BTG3, BUB3, C11orf16, C18orf21, C19orf44, C1QL3, C1orf167, C20orf204, C4B, C4orf33, C6orf62, C6orf89, C8orf76, C9orf43, CA10, CA2, CABP4, CACNA1B, CACNA1C, CACNB3, CALB2, CALHM2, CALR, CAMK2N2, CAMSAP2, CANX, CAPN3, CAPNS1, CAPS, CAPZA1, CASK, CASP1, CASP2, CASP6, CASS4, CASZ1, CBFB, CBX3, CBX6, CCAR1, CCAR2, CCDC25, CCDC28B, CCDC34, CCDC47, CCDC51, CCDC69, CCDC77, CCDC78, CCDC86, CCDC90B, CCDC93, CCL2, CCL3L3, CCNA2, CCNB1, CCND3, CCNG1, CCNH, CCNL2, CCNP, CCR10, CCS, CCSER2, CCT2, CD101, CD163L1, CD209, CD226, CD247, CD274, CD300LF, CD320, CD38, CD44, CD47, CD53, CD83, CDC25B, CDC25C, CDC27, CDC42, CDC45, CDC50A, CDC73, CDCA7, CDH1, CDH15, CDHR1, CDIP1, CDK10, CDK18, CDK19, CDK2AP2, CDK5, CDK5R2, CDKAL1, CDKL1, CDKL3, CDKN2AIP, CDKN2B, CDKN2D, CDKN3, CDT1, CDYL, CEACAM1, CEACAM4, CELSR3, CENPF, CENPV, CEP120, CEP15, CEP162, CEP20, CEP43, CEP55, CEP68, CEP70, CEP95, CERS6, CES1, CFAP20, CFAP410, CFAP57, CFAP65, CFAP74, CFDP1, CFLAR, CGB5, CHAF1B, CHCHD2, CHCHD7, CHD1L, CHD3, CHD6, CHD7, CHI3L1, CHID1, CHKA, CHMP4B, CHMP5, CHORDC1, CHRNB1, CHST11, CHST6, CHUK, CHURC1, CIB2, CIPC, CITED1, CIZ1, CKAP5, CKLF, CKS1B, CKS2, CLASP2, CLCN3, CLDN12, CLDN15, CLDN7, CLDN9, CLEC12A, CLEC1A, CLEC5A, CLEC6A, CLGN, CLK2, CLK3, CLN3, CLN5, CLN8, CLP1, CLTB, CMAS, CMTM6, CNIH4, CNOT3, CNOT8, CNP, COA1, COG2, COL13A1, COL8A2, COMMD1, COMMD3, COMMD4, COMMD6, COP1, COPB2, COPS8, COPS9, COQ3, COQ6, COQ7, CORO1C, CORO6, COX11, COX18, COX19, COX5A, COX6B1, COX7A2, COX7B, CPD, CPEB2, CPEB3, CPEB4, CPNE9, CPOX, CPSF1, CPSF3, CPSF4, CPT2, CRACR2B, CRBN, CREG1, CRELD2, CRIM1, CRTAM, CRTC3, CRYAA, CRYBA1, CRYBA2, CRYBG2, CSAG1, CSAG2, CSDE1, CSF1, CSHL1, CSNK1D, CSNK1E, CSNK1G1, CSTF2, CTC1, CTDSPL, CTDSPL2, CTIF, CTNND1, CTPS2, CTR9, CTRB1, CUL2, CUL3, CUL7, CUX1, CWC27, CXCL16, CXCL5, CXCL8, CYB561, CYB561D2, CYB5B, CYB5D1, CYB5R3, CYBB, CYBC1, CYCS, CYLD, CYP17A1, CYP1B1, CYP27B1, CYP2S1, CYP7A1, DAD1, DAPK1, DARS2, DAZAP2, DAZL, DBP, DBT, DCAF12, DCAF13, DCAF6, DCAF7, DCAF8L1, DCAKD, DCHS2, DCK, DCPH1, DCST1, DCSTAMP, DCT, DCXR, DDIT3, DDIT4, DDX11, DDX3X, DDX3Y, DDX46, DDX59, DEFA5, DEFB128, DEK, DENND1A, DENND4B, DEPTOR, DERA, DEUP1, DGCR2, DGLUCY, DHCR24, DHPS, DHRS2, DHX15, DIDO1, DIP2B, DISP3, DKK3, DKK4, DLAT, DLD, DLG3, DLGAP1, DLGAP4, DLK1, DMPK, DNAAF9, DNAJA1, DNAJA4, DNAJB11, DNAJB12, DNAJB13, DNAJB2, DNAJB6, DNAJC14, DNAJC2, DNAJC3, DNAJC9, DNHD1, DNTTIP2, DOK2, DOP1B, DPM3, DPP8, DPP9, DPY19L4, DR1, DRD4, DRG1, DSN1, DTX3L, DUOXA1, DUSP2, DUSP21, DUSP9, DYDC2, DYM, DYNC1I2, DYNLL1, DYNLRB1, E2F2, E2F3, EAPP, EBPL, ECH1, ECHDC1, EDDM3B, EDEM1, EED, EEF1A1, EEF1A2, EEF1AKMT3, EEF2K, EFNA3, EGFL7, EGLN1, EGR3, EHMT1, EID1, EIF2A, EIF2AK2, EIF3A, EIF3J, EIF3K, EIF3M, EIF4EBP1, EIF4G2, EIF5, EIF5A2, ELF1, ELF3, ELMO3, ELOC, ELOF1, ELP3, ELP5, EMC1, EMC2, EMC9, EMSY, EMX1, ENG, ENKUR, ENO2, ENY2, EPB41L5, EPCIP, EPHX4, EPN1, EPS15, EPS15L1, EPS8L2, ERAL1, ERBB2, ERBIN, ERCC2, ERCC3, ERCC4, ERCC5, ERCC6L2, ERGIC2, ERH, ERMARD, ERO1A, ERP44, ERVW-1, ESF1, ESRP2, ETF1, ETFRF1, ETHE1, EVI5L, EXOC1, EXOC3L1, EXOC3L4, EXOSC1, EXOSC3, EXOSC9, EYA3, EZR, F11R, F12, F2, F8, FAAP100, FAHD2B, FAM107B, FAM120A, FAM13A, FAM168A, FAM184A, FAM204A, FAM20B, FAM20C, FAM24A, FAM53B, FAM53C, FANCE, FARP1, FAS, FASTKD1, FASTKD3, FAT3, FBL, FBRS, FBXL3, FBXL7, FBXO30, FBXO34, FBXO45, FBXO6, FBXO9, FCER2, FCRLA, FDX1, FEM1A, FEM1B, FES, FEZ2, FGA, FGFR1OP2, FGFR4, FHIP2A, FIBCD1, FIGN, FKBP1A, FLAD1, FLNB, FLNC, FLOT2, FLT4, FLYWCH1, FMNL3, FMR1, FNBP4, FNDC4, FNTA, FOLR1, FOSL1, FOXH1, FOXN3, FOXP3, FOXP4, FRG1, FSAF1, FSCN2, FUBP1, FUCA2, FUNDC2, FUT1, FYB1, FYTTD1, FZD9, G0S2, G3BP2, GABRG1, GAD2, GADD45GIP1, GAL3ST1, GALNT13, GALNT3, GALNT6, GALNT7, GAPVD1, GAS2L2, GATD1, GATD3, GBA1, GBE1, GBF1, GBP2, GCA, GCSH, GDAP1, GDAP1L1, GDF1, GDF10, GDI2, GDNF, GDPD3, GET1, GFPT1, GFRA1, GGH, GGNBP2, GGT1, GGT5, GHITM, GIMAP2, GIP, GJB1, GJB2, GLB1L, GLIPR1, GLRA2, GLRX, GLRX3, GLUL, GNAI2, GNAI3, GNB4, GNL2, GNPDA1, GNPNAT1, GNPTAB, GNS, GOLGA2, GOLGA4, GOLGA5, GOLGA7, GOLPH3, GOSR1, GPBP1, GPBP1L1, GPC3, GPC4, GPD2, GPHB5, GPKOW, GPR160, GPR68, GPR75, GPRC5C, GPSM3, GPT2, GRAMD1A, GRAMD1B, GRAMD2A, GREM1, GRID2, GRIP2, GRM3, GRPEL2, GRSF1, GRTP1, GSG1L, GSK3B, GSTP1, GSTZ1, GTF2A2, GTF2B, GTF2F2, GTF2H1, GTF2H3, GTF2I, GTF2IRD2B, GTF3C2, GTF3C3, GTF3C4, GTF3C5, GTSE1, GUF1, GULP1, GUSB, GYG2, GYS1, H2AC1, H2AC12, H2AC13, H2AC14, H2AC15, H2AC19, H2AC21, H2AC7, H2AX, H2AZ2, H2BC12, H2BC14, H4C1, H4C3, H4C9, HAAO, HADHB, HAUS1, HAUS3, HAUS4, HAUS5, HBA1, HBEGF, HBS1L, HCCS, HCFC1, HCN4, HDAC2, HDAC7, HDAC8, HDGF, HEBP2, HECA, HECTD1, HEMK1, HERC5, HERC6, HES2, HEXD, HEY1, HIBADH, HIC2, HIGD1A, HINT3, HIP1R, HIPK2, HIVEP1, HIVEP2, HLTF, HMBS, HMG20A, HMGB3, HMGN1, HMGN2, HMGN5, HMX3, HNF1A, HNRNPA1, HNRNPAB, HNRNPC, HNRNPL, HOMER1, HORMAD1, HOXB2, HOXB6, HPCA, HPRT1, HPS5, HRAS, HS3ST5, HS3ST6, HS6ST1, HSBP1, HSD3B7, HSDL2, HSF5, HSP90B1, HSPA13, HSPA1B, HSPA4, HSPA9, HSPBAP1, HSPE1, HSPG2, HVCN1, IARS1, IARS2, ICMT, ID2, ID3, IDE, IDH1, IDH3B, IDH3G, IDI1, IFI16, IFIH1, IFNGR1, IFRD2, IFT25, IFT81, IGF2, IGF2BP1, IGF2BP2, IGFALS, IGLL1, IGSF10, IGSF6, IKBKB, IKBKE, IL10RB, IL15RA, IL16, IL1B, IL22RA2, ILRUN, IMMT, ING3, INKA1, INKA2, INMT, INO80B, INO80E, INPPL1, INTS12, INTS13, INTS14, INTS6L, INTS7, IP6K3, IPO13, IPO9, IQGAP1, IQGAP3, IRF2, IRF2BP2, IRF4, IRF7, IRF9, IRGQ, ISCA2, ISG20L2, ITFG1, ITGA6, ITGAE, ITGAL, ITGAX, ITGB1BP1, ITGB3, ITGB3BP, ITGB7, ITIH4, ITIH5, ITPRID2, IWS1, IZUMO2, JADE1, JAK1, JAKMIP1, JAKMIP2, JAKMIP3, JAML, JARID2, JCHAIN, JKAMP, JTB, JUNB, JUP, KANK2, KARS1, KAT5, KCMF1, KCNA2, KCNE1, KCNE3, KCNIP3, KCNJ13, KCNJ2, KCNJ3, KCNK18, KCNMB3, KCNQ2, KCTD17, KDELR1, KDM2A, KDM3B, KEAP1, KHDRBS1, KIAA1143, KIF11, KIF13B, KIF19, KIF1B, KIF23, KIF26B, KIF2A, KIF5B, KIF5C, KIFC1, KIRREL2, KLF10, KLF17, KLHL12, KLHL2, KLHL31, KLHL5, KMT2E, KPNA1, KPNA2, KPNA4, KPNB1, KRAS, KRT10, KRT14, KRT33B, KRT36, KRT5, KRT7, KRT8, KRT81, KRT84, KRT85, KRTAP19-5, KRTAP21-2, KRTAP5-5, KRTAP6-1, KTN1, KYAT3, KYNU, LACC1, LACTB2, LAGE3, LAMB2, LAMB3, LAMP2, LANCL3, LAP3, LAPTM4B, LARGE1, LARP4, LARP7, LASP1, LCN10, LCOR, LCORL, LDHA, LDLRAD2, LEF1, LENG1, LENG8, LEP, LEPROT, LGALS8, LGR6, LILRA1, LILRA2, LILRA4, LILRA6, LILRB3, LIME1, LIMS3, LMAN1, LMF2, LMNA, LMNB2, LMO4, LNX2, LOXHD1, LPCAT1, LPCAT2, LPCAT4, LPIN2, LRCH1, LRFN4, LRGUK, LRP1, LRP4, LRPPRC, LRRC19, LRRC20, LRRC23, LRRC26, LRRC8B, LRRC8D, LRRFIP1, LSM1, LSM10, LSM14A, LSM6, LSM8, LTAP1, LTBP3, LTBP4, LUC7L2, LY6D, LYN, LYPLA1, LYPLAL1, LYRM2, LYSMD3, MAD2L1BP, MAFK, MAGEC2, MAML3, MAN2C1, MANEAL, MAP2K4, MAP3K2, MAP3K4, MAP3K5, MAP3K7, MAP3K7CL, MAP4, MAP4K2, MAP7, MAPK11, MAPK12, MAPK8IP1, MAPKAP1, MAPKAPK5, MAPRE1, MARK3, MAT2B, MATK, MATR3, MAZ, MB21D2, MBD3L2, MBNL1, MBNL3, MCCC2, MCEMP1, MCF2L, MCHR1, MCM3AP, MCM4, MCM6, MCMBP, MCOLN1, MCTP1, MCU, MDFI, MDFIC, MDH1, MDK, ME1, MED13L, MED16, MED9, MEF2A, MEGF11, MEOX1, MEP1B, METAP2, METTL17, METTL21A, MFAP2, MFHAS1, MFN1, MFSD1, MGAT2, MGAT4B, MGST2, MIB1, MICU1, MICU2, MINDY1, MINDY2, MINDY3, MIS12, MIS18BP1, MITF, MKI67, MKLN1, MKNK2, MLF2, MLKL, MLLT6, MMAB, MMADHC, MMD, MMP12, MMP23B, MMP25, MMP7, MNDA, MNT, MNX1, MOAP1, MOB1A, MOCS2, MORF4L2, MOSPD2, MOV10L1, MOXD1, MPG, MPHOSPH10, MR1, MRAP, MRE11, MRGBP, MRPL13, MRPL16, MRPL21, MRPL28, MRPL30, MRPL33, MRPL43, MRPL44, MRPL51, MRPS18C, MRPS21, MRPS22, MRPS27, MRPS31, MRPS6, MRS2, MS4A10, MS4A5, MS4A6E, MSC, MSL3, MSRA, MT-CO1, MT1X, MTAP, MTCL3, MTFMT, MTFR1L, MTG1, MTHFD1, MTIF3, MTMR2, MTMR4, MTMR6, MTMR9, MTR, MTRF1, MUC1, MUC3B, MUC6, MXD4, MYADM, MYB, MYBL2, MYH3, MYL1, MYL3, MYO1E, MZF1, MZT2B, NAA16, NAA25, NAA35, NAA38, NAALADL1, NANP, NAP1L1, NAP1L4, NAPA, NARS1, NAV2, NCAM1, NCAPD2, NCAPD3, NCAPG, NCAPG2, NCF4, NCKAP1L, NCOA4, NCOR1, NDC1, NDC80, NDN, NDNF, NDRG4, NDST1, NDUFA1, NDUFA12, NDUFA2, NDUFA5, NDUFAF1, NDUFAF4, NDUFB1, NDUFB10, NDUFB11, NDUFB4, NDUFB5, NDUFC2, NDUFS3, NDUFS4, NDUFS5, NDUFV1, NEDD8, NEDD9, NELFA, NELFCD, NES, NEUROG3, NFE2L2, NFIB, NFIC, NFIX, NFKB2, NFKBIA, NHERF2, NIBAN1, NIF3L1, NIP7, NIPA2, NIPSNAP2, NKG7, NKTR, NKX2-3, NKX2-8, NKX6-2, NLGN3, NLRP12, NLRP9, NMI, NNT, NOC2L, NOC3L, NOL12, NOL6, NOL8, NONO, NOTUM, NOXA1, NPAT, NPC1, NPDC1, NPFFR1, NPM1, NPTX1, NPTX2, NR0B1, NR1D1, NR1I2, NR4A1, NRBF2, NRBP2, NRDC, NRG1, NRROS, NSF, NSMAF, NSMCE1, NSMCE2, NSRP1, NSUN3, NSUN5, NT5C2, NT5C3A, NTMT1, NUDC, NUDT10, NUDT14, NUDT5, NUDT9, NUMA1, NUP133, NUP153, NUP42, NUP58, NUP62, NUP88, NUP98, NUS1, NUSAP1, NXF2, NXNL2, NXPE3, OAF, OBSCN, OCIAD1, ODAM, OGFOD2, OGG1, OLA1, OLFML1, OPA1, OR10H2, OR10T2, OR14L1, OR1J2, OR2C3, OR2D3, OR2T34, OR4A15, OR4D6, OR51A2, OR51T1, OR52L1, OR5AS1, OR5M3, OR6N2, OR7E24, OR8B8, ORAI2, ORC2, ORC4, ORM2, ORMDL2, OSBPL6, OSBPL9, OSGIN2, OSR1, OSTF1, OTOF, OTOR, OTUD4, OVOL2, P2RX7, P2RY8, P4HA1, P4HB, PABPC1L, PABPC4, PACS2, PAEP, PAFAH1B1, PAG1, PAIP2, PAK2, PALB2, PALM2AKAP2, PAOX, PAPOLA, PAQR4, PARG, PARL, PARP2, PARP3, PARP4, PARP6, PAX2, PBDC1, PBX3, PC, PCBP3, PCBP4, PCDH11X, PCDH18, PCGF1, PCK1, PCM1, PCNA, PCNX1, PCNX2, PCNX4, PCOLCE, PCSK1, PCSK4, PCSK5, PCTP, PCYT2, PDC, PDCD4, PDCD6IP, PDE4DIP, PDE6B, PDHX, PDIA4, PDIK1L, PDK1, PDLIM7, PDSS1, PDZD7, PEBP1, PEF1, PERP, PEX19, PEX2, PEX3, PEX5, PEX7, PFDN1, PFDN5, PFKL, PGAM1, PGK1, PHF1, PHF8, PHKB, PHLDA1, PHTF1, PIAS1, PIAS2, PIEZO1, PIGN, PIGP, PIGY, PIK3CB, PIK3CD, PIK3CG, PIK3R4, PIK3R6, PIKFYVE, PILRA, PIM1, PIP4K2C, PITPNC1, PJA2, PKD1, PLA2G10, PLA2G2D, PLA2G4F, PLAAT1, PLAGL1, PLCB3, PLD2, PLEC, PLEK2, PLEKHA3, PLEKHA5, PLEKHJ1, PLEKHM1, PLIN3, PLK1, PLOD3, PLPP2, PLPP5, PLSCR1, PLXNA2, PLXNB1, PLXNB2, PMAIP1, PML, PMM2, PMPCB, PMVK, PNN, PNPLA1, PNPLA6, PNPLA8, PNPO, POGLUT1, POGZ, POLE4, POLR2G, POLR2K, POLR3C, POLR3E, POLRMT, POM121, POMP, POMT1, POU2F2, PPA2, PPARA, PPAT, PPFIBP1, PPHLN1, PPID, PPIE, PPIG, PPIL3, PPIP5K2, PPM1B, PPME1, PPP1CC, PPP1R12A, PPP1R13B, PPP1R13L, PPP1R9A, PPP2CA, PPP2R1B, PPP2R5A, PPP2R5C, PPP3R2, PPP4R2, PPP4R3A, PPP6C, PPT1, PRADC1, PRAM1, PRAP1, PRB3, PRDX1, PRDX6, PRG2, PRKAR1A, PRKAR1B, PRKCB, PRKCI, PRKCSH, PRKD1, PRKX, PRLR, PRMT1, PRMT2, PRMT2IP, PRORP, PRP4K, PRPF18, PRPF4, PRPF6, PRPH, PRR7, PRRC2B, PRRG2, PRXL2A, PSD, PSD3, PSEN1, PSMA1, PSMA4, PSMA7, PSMB1, PSMB2, PSMB3, PSMC1, PSMC2, PSMC3IP, PSMC6, PSMD1, PSMD10, PSMD14, PSMD2, PSMD5, PSME2, PSME4, PSMG2, PSPC1, PSTPIP1, PSTPIP2, PTCD3, PTER, PTGDS, PTGER2, PTGER3, PTGFRN, PTGR1, PTGS1, PTK7, PTMS, PTOV1, PTPN11, PTPN12, PTPN2, PTPN6, PTPN9, PTPRC, PTPRF, PTPRJ, PTPRS, PTRH2, PTTG1, PXDC1, PYCR1, PYDC1, PYGB, QDPR, QNG1, QPCT, QSOX2, QTMAN, R3HDM1, R3HDM2, RAB11B, RAB11FIP4, RAB1A, RAB22A, RAB27A, RAB29, RAB2A, RAB2B, RAB31, RAB3C, RAB40C, RAB43, RAB5IF, RAB6A, RAB7A, RAB8B, RABEP1, RABGAP1L, RAC2, RAD18, RAD23B, RAD51AP1, RAD51C, RAE1, RALBP1, RALGPS1, RALY, RAMP1, RAMP2, RAN, RANBP2, RANBP3L, RANGAP1, RAP1A, RAP1GAP, RASA2, RB1, RBAK, RBBP6, RBM10, RBM22, RBM25, RBM34, RBMS3, RBMX2, RCC1, RCHY1, RCSD1, RDH11, RDX, RECQL4, RELA, RELCH, RELN, RER1, RESF1, RETNLB, RETSAT, RFC5, RFFL, RFNG, RGCC, RGS18, RGS20, RHBDD2, RHD, RHEBL1, RHOB, RHOBTB2, RIC1, RIN1, RIN3, RING1, RIOK2, RIOK3, RIPK4, RIPOR1, RLIG1, RMI1, RMI2, RMP64, RNASET2, RNF10, RNF114, RNF115, RNF123, RNF13, RNF139, RNF14, RNF141, RNF144B, RNF157, RNF182, RNF19A, RNF213, RNF217, RNF38, RNF6, RNPEP, ROBO1, ROCK1, ROPN1B, RP2, RPE, RPGR, RPL18A, RPL22L1, RPL29, RPL35, RPN2, RPP14, RPP38, RPRD1B, RPRML, RPS2, RPS6KA1, RPS6KA4, RPS6KB1, RPS7, RPTN, RRAGA, RRBP1, RRM2B, RSAD1, RSPO1, RSPO2, RSU1, RTCA, RTN3, RTP4, RYBP, S100A14, S100A8, S1PR3, SACM1L, SALL1, SAMD4A, SAPCD2, SART1, SASH3, SAYSD1, SCAF11, SCAF4, SCAND1, SCAP, SCAPER, SCARF2, SCD, SCEL, SCFD1, SCG5, SCML4, SCN11A, SCNM1, SCNN1B, SCO1, SCOC, SCRT2, SCUBE1, SCUBE2, SCYL2, SDCCAG8, SDF2, SDF2L1, SDHB, SDHD, SEC11C, SEC23B, SEC24D, SEC62, SEC63, SELENON, SEMA4B, SEMA4F, SENP3, SENP6, SERPINA12, SERPINB1, SERPINB9, SERPINH1, SETD3, SETD4, SF3A2, SFMBT2, SFRP2, SFXN5, SH2D1A, SH3BGRL, SH3BP1, SH3BP4, SHANK1, SHANK2, SHANK3, SHC1, SHCBP1, SHLD1, SHLD2, SHOX, SIAE, SIGLEC10, SIGLEC15, SIRPB1, SIRT3, SIRT7, SKAP2, SLAMF9, SLC11A1, SLC12A1, SLC12A8, SLC16A13, SLC16A2, SLC16A3, SLC17A5, SLC19A3, SLC20A1, SLC22A16, SLC22A23, SLC22A4, SLC23A2, SLC25A10, SLC25A12, SLC25A13, SLC25A14, SLC25A19, SLC25A24, SLC25A3, SLC25A30, SLC25A32, SLC25A43, SLC25A44, SLC26A4, SLC27A4, SLC27A5, SLC28A1, SLC2A1, SLC2A5, SLC2A6, SLC2A8, SLC30A3, SLC30A9, SLC31A1, SLC33A1, SLC35B3, SLC35B4, SLC35E1, SLC35E2B, SLC35F3, SLC36A4, SLC39A10, SLC39A11, SLC39A5, SLC39A9, SLC44A1, SLC49A3, SLC49A4, SLC4A1AP, SLC52A1, SLC5A2, SLC66A3, SLC6A12, SLC6A18, SLC6A8, SLC71A2, SLC7A10, SLC7A11, SLC7A4, SLC7A5, SLC8A2, SLC9A6, SLCO4A1, SLCO5A1, SLF2, SLIRP, SLIT1, SLITRK4, SLMAP, SLU7, SMAD2, SMAP1, SMARCA5, SMARCC2, SMG5, SMIM29, SMR3B, SMS, SMTN, SNAP29, SNAP47, SNCG, SNED1, SNRK, SNRPA, SNRPB2, SNRPD2, SNRPN, SNW1, SNX12, SNX19, SNX2, SNX30, SNX33, SNX4, SNX5, SOCS6, SOFU1, SORBS3, SOS2, SOX2, SOX3, SP4, SP8, SPAG11B, SPAG6, SPARCL1, SPATA16, SPATA19, SPATA20, SPATA4, SPATC1L, SPATS2, SPEF1, SPESP1, SPG11, SPHK1, SPIN1, SPIRE2, SPMIP4, SPOUT1, SPR, SPRING1, SPRR2D, SPRR4, SPRY3, SPRYD7, SPTBN1, SPTBN2, SPTBN4, SPTLC1, SQSTM1, SRBD1, SREK1, SRMS, SRP54, SRPK1, SRSF10, SRSF11, SRSF9, SS18L1, SS18L2, SSBP2, SSBP3, SSBP4, SSNA1, SSR2, SSR3, ST13, ST3GAL6, ST6GALNAC3, STARD4, STARD7, STAT3, STEAP4, STK17A, STK25, STK38, STK40, STMN1, STOML2, STPG1, STRA8, STRIP1, STRN4, STT3A, STT3B, STX3, STX8, SUCLA2, SUCLG1, SUCNR1, SUGP2, SUGT1, SUPT20H, SUPT6H, SUPT7L, SUSD6, SUZ12, SVBP, SWSAP1, SYNCRIP, SYNE2, SYNJ2, SYNJ2BP, SYPL2, SYT15, SZT2, TAB2, TACC1, TACO1, TACSTD2, TADA3, TAF13, TAF1B, TAF3, TAF6, TAF9, TANK, TAP2, TASOR, TATDN1, TBATA, TBC1D10B, TBC1D16, TBC1D20, TBC1D7, TBCA, TBCE, TBP, TBX6, TCEAL5, TCEANC2, TCF12, TCF25, TCF7L2, TCP11, TCTN3, TDG, TDP1, TDRD6, TEAD1, TEF, TELO2, TESC, TESK2, TEX10, TFDP3, THAP12, THEMIS2, THOC5, THOP1, THRA, THRB, THTPA, THUMPD3, TICAM1, TIE1, TIGD1, TIGD5, TIMM21, TIMM9, TIMP3, TINAGL1, TIPARP, TJP2, TJP3, TKFC, TLX3, TM2D2, TM4SF4, TM9SF1, TMC8, TMCC1, TMCC2, TMCO1, TMCO4, TMED2, TMED8, TMEM106C, TMEM126A, TMEM126B, TMEM150A, TMEM161B, TMEM163, TMEM165, TMEM167A, TMEM204, TMEM25, TMEM259, TMEM38B, TMEM45A, TMEM45B, TMEM50A, TMEM54, TMEM70, TMEM87A, TMEM94, TMF1, TMX1, TMX4, TNFAIP2, TNFRSF10A, TNFRSF14, TNFRSF17, TNFRSF18, TNFSF14, TNFSF15, TNFSF9, TNIK, TNK1, TNK2, TNNI2, TNPO1, TNS3, TNS4, TOM1L2, TOR2A, TP53, TP73, TPD52L1, TPRKB, TPTE2, TPX2, TRA2B, TRABD, TRAF4, TRAF5, TRAM1, TRAPPC12, TRAPPC2, TRAPPC4, TRAPPC5, TRIM15, TRIM21, TRIM23, TRIM24, TRIM38, TRIM45, TRIM47, TRIM5, TRIM6, TRIP12, TRMT10C, TROAP, TRPC4, TRPC4AP, TRPM1, TRPM7, TSC22D1, TSG101, TSNAX, TSPAN1, TSPAN16, TSPAN32, TSPAN33, TSPYL2, TSR2, TSTD2, TTC1, TTC14, TTC21B, TTC39A, TTC7A, TTC9, TTF1, TUBB2B, TUBE1, TXNDC11, TXNDC5, TXNL4A, TXNL4B, TXNRD1, TYMS, UBA3, UBA5, UBA52, UBA6, UBE2E1, UBE2F, UBE2H, UBE2J1, UBE2K, UBE2N, UBE2NL, UBE2R2, UBE2S, UBE2V2, UBE3A, UBE3C, UBL5, UBOX5, UBQLN4, UBR3, UBTD2, UBTF, UBXN11, UBXN4, UBXN6, UBXN7, UBXN8, UCHL5, UCN3, UFL1, UGP2, UGT2B10, UHMK1, ULK2, UNG, UPF2, UPF3A, UPF3B, UPRT, UQCRC2, UQCRFS1, UQCRH, UQCRQ, URI1, USF2, USP10, USP12, USP14, USP15, USP20, USP28, USP3, USP32, USP49, USP5, USP6, USP7, USP8, UTP18, UTP4, UTP6, VAMP1, VASN, VDAC2, VDAC3, VEZF1, VIPR1, VKORC1, VLDLR, VPREB3, VPS11, VPS35, VPS37A, VPS39, VPS41, VRK2, VSIG4, VSTM2A, VTI1A, VTI1B, VWCE, VWF, WAPL, WARS1, WARS2, WASHC5, WDCP, WDFY2, WDR12, WDR17, WDR26, WDR31, WDR41, WDR45B, WDR6, WDR83OS, WDR97, WFDC10A, WFDC11, WFDC2, WNK1, WTAP, WWC3, XCR1, XPR1, XRCC4, XRCC5, XRCC6, XYLT2, YAP1, YARS2, YIF1B, YRDC, YTHDF2, YY2, ZBTB14, ZBTB38, ZC3H15, ZC3H7A, ZC3H7B, ZC3H8, ZC3HAV1L, ZCCHC8, ZDHHC24, ZDHHC6, ZDHHC8, ZFP30, ZFP64, ZFP91, ZFYVE16, ZFYVE21, ZFYVE28, ZFYVE9, ZKSCAN3, ZMAT2, ZMAT5, ZMIZ1, ZMIZ2, ZMPSTE24, ZNF106, ZNF138, ZNF18, ZNF200, ZNF205, ZNF207, ZNF215, ZNF217, ZNF230, ZNF233, ZNF25, ZNF264, ZNF274, ZNF286A, ZNF304, ZNF383, ZNF398, ZNF410, ZNF429, ZNF436, ZNF438, ZNF446, ZNF451, ZNF480, ZNF510, ZNF518A, ZNF540, ZNF544, ZNF562, ZNF575, ZNF586, ZNF589, ZNF593, ZNF598, ZNF607, ZNF610, ZNF628, ZNF646, ZNF654, ZNF667, ZNF7, ZNF703, ZNF746, ZNF764, ZNF780A, ZNF800, ZNF839, ZNFX1, ZNG1A, ZNG1B, ZPR1, ZRANB1, ZRANB2, ZSCAN32, ZSWIM6, ZW10, ZYG11B
Column: pone.0009730.s006.xls-SAM_SC_SF_Mac_0_1-Name
Caption: to just the macrophages, SF and SC fibrocytes generated a list of 3543 genes (**Table S3**)  Genes identified by SAM (0.1% FDR) when comparing macrophages, SC fibrocytes and SF fibrocytes.(2.06 MB XLS)  Click here for additional data file

Paper: PMC2841180
